Source: Rummagene, which extracts columns of genes from supplementary tables. Genes are given as human symbols even where the study used another organism, and not in the table's order.

Genes (6): CRMP1 GOLGA4 LMX1A PPP1R12C TAF2 VEPH1
Column: 13059_2022_2770_MOESM2_ESM.xlsx-gRNA_editing-gene
Caption: green fluorescent protein (GFP) expression cassette into candidate GSH loci through homologous recombination in HUDEP**2**  Additional file 2: Table S1. gRNA editing efficiency for different loci and primers used for validation of GFP integration

Genes (260): ACOD1 ADGRB3 ADRA1A AK4 ALX1 ANKRD55 ANTXR2 ARB2A ARHGAP24 ARHGAP27 ARHGAP5 ARSB ATP11A ATP12A ATP2B2 B3GNT7 B4GALNT3 BLID BMPER BRINP3 BTNL9 C6orf118 C8orf48 C9orf72 CACHD1 CACNA1D CALB1 CAND2 CAPZA2 CARHSP1 CD1A CD200R1 CDC14B CDH6 CETN3 CFAP20 CFAP54 CLDN24 CLXN CNIH2 COL12A1 COMMD8 CPEB1 CPNE4 CPO CPOX CPVL CRCP CSNK1A1L CSTF3 CYB5R2 DAAM1 DDX28 DLGAP2 DOCK3 DUSP16 EDNRB EMX1 EPHA4 ERI1 EXT1 FBXW10 FGF2 FGGY FLNC FLRT3 FOXB2 FRMD4A FZD6 GABARAPL1 GABBR2 GABRA5 GABRB3 GAD2 GATAD1 GCNT1 GJA1 GNPNAT1 GOLT1A GPR3 GRIA4 GRID1 GRK5 GTPBP10 GTSF1 GUCA2A HAO1 HAUS6 HCRTR2 HELZ HLA-DRA HOXC5 HS3ST1 HSD17B12 HTATIP2 HTN1 IGLL5 IGSF8 INSYN2A INSYN2B IQCF6 IRX1 IZUMO3 JAK2 JAKMIP3 KAT6A KCNJ1 KCNJ13 KCNU1 KIF13B KLF7 KRTAP27-1 LARGE1 LMO4 LPAR1 LRFN5 LRIT3 LRRC15 LRRC53 LRRC7 LRRC8D LRRK1 LTF LY86 MAGI2 MAML3 MAP1LC3A MAP2K6 MAP3K7 MAP4K4 ME3 MEGF11 MESD METTL3 MGAT5 MLIP MLKL MON2 MSANTD4 NCAPG2 NEBL NELFCD NEMP2 NENF NEURL1B NFIL3 NID2 NKX3-1 NLGN1 NPAP1 NPS NPTN NRBF2 NRCAM NSG2 NSUN4 NT5DC1 NUAK1 NXPH1 OBI1 OGFRL1 OR13C8 OR2V2 OR4A47 OXR1 PCBD1 PCDHA1 PCDHGC5 PDE2A PDE7B PKDCC PLCB1 PLEKHS1 POMC PPARGC1A PPP1R11 PRKCA PRKCE PRKG1 PRPF18 PTGDR PTPN3 PTPRK PTPRR PTPRT QKI RAB11FIP4 RACK1 RAI14 RALBP1 RANBP3L RETREG1 RFPL2 RFTN1 RNF152 RORB RPL15 RSPH4A SAMD14 SAP18 SGCZ SH3BP2 SIGLECL1 SIK3 SIN3A SIPA1L1 SLC1A4 SLC25A4 SLC33A1 SLC9A4 SLITRK5 SNTB1 SORCS2 SOX14 SOX2 SPACA7 SSTR1 ST8SIA6 STOX1 SULF2 SUMO3 TAAR6 TACSTD2 TAMM41 TBC1D7 TCTN3 TET2 TEX36 TEX47 TFAP2B TMCC1 TMEM132D TMEM45B TMEM74 TMEM87B TNFRSF10D TNPO1 TP53BP2 TP53INP2 TPM1 TRIO TRMU TRPM7 TSNARE1 USP25 VPREB1 VWC2 WASHC3 WDFY1 WNT5A XBP1 YWHAB ZBED3 ZC3H13 ZNF181 ZNF682 ZNF684 ZNF7 ZNF750 ZNF860
Column: 13059_2022_2770_MOESM8_ESM.xlsx-GTEx_brain-hic_interacted_gene
Caption: is also generated to allow users to conduct custom query and filtering (Additional file **8**)  Additional file 8: Table S7. Detailed pMEI annotations for GSH selection

Genes (6): ARID1B CRMP1 GOLGA4 PPP1R12C TAF2 VEPH1
Column: 13059_2022_2770_MOESM4_ESM.xlsx-Sheet1-Unnamed_1
Caption: GFP integrated cell lines and wild-type (WT) HUDEP2 cells, we performed RNA-seq assays with **4**  Additional file 4: Table S3. Expression level changes of genes near integration sites

Genes (8): CCNL1 LEKR1 PTX3 RSRC1 SHOX2 SSR3 TIPARP VEPH1
Column: 13059_2022_2770_MOESM4_ESM.xlsx-MEI_chr3_3707_INS-ensembl_id; 13059_2022_2770_MOESM4_ESM.xlsx-MEI_chr3_3707_INS-gene_name
Caption: GFP integrated cell lines and wild-type (WT) HUDEP2 cells, we performed RNA-seq assays with **4**  Additional file 4: Table S3. Expression level changes of genes near integration sites

Genes (8): CCN3 COL14A1 COLEC10 DEPTOR DSCC1 ENPP2 TAF2 TNFRSF11B
Column: 13059_2022_2770_MOESM4_ESM.xlsx-BLD_GSH_15-ensembl_id
Caption: GFP integrated cell lines and wild-type (WT) HUDEP2 cells, we performed RNA-seq assays with **4**  Additional file 4: Table S3. Expression level changes of genes near integration sites

Genes (7): COL14A1 COLEC10 DEPTOR DSCC1 ENPP2 TAF2 TNFRSF11B
Column: 13059_2022_2770_MOESM4_ESM.xlsx-BLD_GSH_15-gene_name
Caption: GFP integrated cell lines and wild-type (WT) HUDEP2 cells, we performed RNA-seq assays with **4**  Additional file 4: Table S3. Expression level changes of genes near integration sites

Genes (11): C4orf50 CRMP1 CYTL1 EVC EVC2 JAKMIP1 MSX1 PPP2R2C STK32B STX18 WFS1
Column: 13059_2022_2770_MOESM4_ESM.xlsx-BRN_GSH_4-ensembl_id; 13059_2022_2770_MOESM4_ESM.xlsx-BRN_GSH_4-gene_name
Caption: GFP integrated cell lines and wild-type (WT) HUDEP2 cells, we performed RNA-seq assays with **4**  Additional file 4: Table S3. Expression level changes of genes near integration sites

Genes (50): BRSK1 CCDC106 COX6B2 DNAAF3 EPN1 EPS8L1 FCAR FIZ1 GP6 HSPBP1 IL11 ISOC2 KIR2DL4 KMT5C LILRA1 LILRA2 LILRB1 LILRB4 NAT14 NCR1 NLRP11 NLRP2 NLRP5 NLRP8 NLRP9 PPP1R12C PPP6R1 PTPRH RDH13 RFPL4AL1 RPL28 SBK2 SHISA7 SSC5D SYT5 TMEM150B TMEM190 TMEM238 TMEM86B TNNI3 TNNT1 U2AF2 UBE2S ZNF524 ZNF579 ZNF580 ZNF581 ZNF628 ZNF784 ZNF865
Column: 13059_2022_2770_MOESM4_ESM.xlsx-AAVS1-ensembl_id; 13059_2022_2770_MOESM4_ESM.xlsx-AAVS1-gene_name
Caption: GFP integrated cell lines and wild-type (WT) HUDEP2 cells, we performed RNA-seq assays with **4**  Additional file 4: Table S3. Expression level changes of genes near integration sites

Paper: PMC9490961
